Source: Rummagene, which extracts columns of genes from supplementary tables. Genes are given as human symbols even where the study used another organism, and not in the table's order.

Genes (15): CAPN9, PPP1R3B, CD81, F11R, OCLN, CBFB, CDH5, RUNX1, VWF, EPCAM, NECTIN3, MFHAS1, HNF1A, FXYD2, ESAM
Column: JO2021-5936905.nxml-Table_2-Protein

Paper: PMC11410435
